Gene lists read by software from the paper's tables and supplementary files (Rummagene). Names were converted to human gene symbols, whatever the organism studied; row order is not kept.

Genes (514): ACP5 ADGRG1 ADRB2 AHNAK2 AKR1C3 ALDH1A3 ALDH3A1 ANP32E ANXA1 ANXA3 APLP2 APOBEC3B AREG ARHGAP8 ARL6IP5 ASAP1 ASF1B ASPM ATAD2 ATP10D ATP1B1 ATP5MC1 ATP6V0E2 AURKA AURKB AUTS2 AXL BAZ1B BDNF BHLHE40 BICD2 BIRC5 BLM BMAL2 BRCA1 BST2 BUB1 BUB1B CA12 CA2 CALM1 CAPN1 CBLB CBLC CCNA2 CCNB1 CCNB2 CCND1 CCND2 CCNG2 CDA CDC20 CDC25C CDC42SE1 CDC45 CDC6 CDC7 CDCA3 CDCA8 CDH13 CDH3 CDK4 CDKN2A CDKN3 CDS1 CDT1 CEBPG CENPA CENPE CENPF CENPN CEP15 CEP55 CHFR CHKA CHST15 CISD1 CIT CITED2 CKAP5 CKLF CKS1B CKS2 CLDN1 CLDN7 CLSTN1 COL17A1 COL4A2 COL4A5 CPD CRABP2 CRCT1 CSNK1E CSTA CTNNAL1 CTSB CTSV CXADR CXCL1 CXCL3 CYB5R1 DAAM1 DCTD DCXR DDAH1 DDR1 DDX27 DDX39A DECR1 DEPDC1 DGKA DHRS7 DLC1 DLGAP5 DNAJA1 DNAJC10 DNAJC9 DNMT1 DONSON DPYSL2 DSC3 DSE DSG2 DSN1 DSP DTL DTYMK DUOX1 DUSP6 DUSP7 DUT DYNLT3 E2F1 EFEMP2 EFNB1 EHF EIF1AY ELMO3 EMP3 ENTPD3 EPB41L2 EPHA1 EPPK1 EPS8 ERCC6L EREG ESPL1 EXO1 EXOSC2 EZH2 F3 FADS1 FAM111A FAS FBXO5 FEN1 FGFBP1 FHOD3 FKBP5 FKBP9 FLNB FN1 FOXM1 FRMD4B FST FXYD3 FZD2 GADD45A GALNT1 GALNT3 GALNT7 GAS6 GCNT3 GINS1 GINS2 GLIPR1 GLTP GLUL GM2A GMNN GNE GNL2 GOLM1 GPR87 GRHL2 GSN GTSE1 GUSB H2AX HAT1 HAUS4 HAUS7 HBEGF HEBP2 HELLS HHEX HIP1 HMGA2 HMGB2 HMGCS1 HMGN2 HMMR HOXA1 HPCAL1 HSD17B11 HSPA14 HSPA1A HSPB1 IFI35 IFITM2 IGFBP3 IGFBP4 IGFBP7 IGSF3 IL1A IL1RN IL33 IQGAP1 IRAK1 IRF6 ITFG1 ITGA2 ITM2B JAG1 JAG2 KCTD12 KIF11 KIF18A KIF20A KIF22 KIF23 KIF2C KIF4A KIFC1 KLF5 KLF9 KLK10 KPNB1 KRT13 KRT14 KRT15 KRT16 KRT17 KRT4 KRT5 KRT6A KRT7 LAMB3 LAMP2 LBR LCN2 LGALS7 LIMK2 LMNB1 LOXL2 LSM3 LY6D LYPD3 LZTFL1 MAD2L1 MALL MAN2A1 MAOA MCL1 MCM10 MCM2 MCM3 MCM5 MCM6 MCM7 MDFIC MDN1 ME1 MELK MKI67 MLLT11 MREG MSRB2 MYBL1 MYBL2 MYO1B NAMPT NANS NARF NASP NCAPD2 NCAPD3 NCAPG2 NCAPH NCK2 NDC80 NDN NDRG1 NEK2 NHP2 NME4 NMRK1 NOTCH1 NRIP1 NSD2 NSL1 NT5DC2 NUDC NUP107 NUP155 NUPR1 NUSAP1 OAT OIP5 ORC1 OSBPL3 OSMR OXCT1 P2RY2 PALLD PBK PCLAF PCNA PDLIM1 PERP PEX13 PFAS PHC1 PHIP PHKB PHLDA2 PHLPP1 PIMREG PITX1 PKP1 PKP3 PLAAT3 PLEKHA1 PLK1 PLTP PMEPA1 PMP22 PNN PNPLA2 POLA2 POLD3 POLE2 POLR2H PPBP PPT1 PRC1 PRIM1 PRNP PRR11 PRSS22 PRSS23 PSIP1 PSMD11 PTGS2 PTHLH PTP4A1 PTPRF PTPRK RAB38 RACGAP1 RAD51 RAD51AP1 RAD54B RAD54L RAE1 RALY RASA1 RBM38 RBPJ RFC3 RFC4 RFC5 RGS2 RHBDL2 RHOD RHOF RIOK3 RNF128 ROBO1 RPA1 RPA2 RPA3 RPIA RRAS2 RRM1 RRM2 RUVBL2 SACS SAE1 SC5D SCARB2 SCCPDH SCD SCP2 SDC1 SEH1L SELENOP SEMA3C SEMA3F SEPHS1 SERPINB1 SERPINB2 SERPINB5 SERPINE2 SF3A3 SFN SGPP1 SHC1 SHCBP1 SHMT1 SIAH2 SKA1 SKAP2 SLBP SLC20A2 SLC39A6 SLC4A2 SLC6A14 SLPI SMAD1 SMAD3 SMC2 SMC4 SMPD4 SNAI2 SORL1 SOWAHC SPAG5 SPARC SPC25 SPDL1 SPINK5 SPRR3 SQOR SRSF2 SRSF7 ST6GALNAC2 STEAP1 STIL STOML2 SURF1 SYT11 TACC3 TACSTD2 TCOF1 TENT4A TES TEX30 TFRC TGFBI THBD THBS1 TIMELESS TIMP2 TIMP3 TINAGL1 TIPIN TK1 TLN1 TM4SF1 TMEM106B TMEM132A TMEM134 TMEM97 TMOD3 TMPRSS11D TMPRSS4 TMT1A TNC TNFAIP3 TNFAIP8 TNFRSF12A TNS4 TOP2A TOPBP1 TP63 TPD52L1 TPM2 TPX2 TRIB1 TRIB3 TRIM37 TRIP13 TROAP TSPAN1 TSPAN13 TSPAN6 TST TTK TUBB4B TWIST1 TXLNA TXNIP TXNRD1 UBE2C UBE2H UGCG UGT1A3 USP1 UTP11 VAMP3 VEGFA VIM VLDLR VRK1 VRK2 VSNL1 WNT4 YPEL5 YWHAZ ZBTB16 ZEB1 ZNF750 ZWILCH
Column: pone.0011847.s001.xls-Sheet1-Unnamed_1
Caption: by at least 2-fold between the human NHBE and 1170-I cells (n = 523) (**Table S1**)  (0.15 MB XLS)  Click here for additional data file

Paper: PMC2912294
